Paper: PMC11412824
Gene lists read by software from the paper's tables and supplementary files (Rummagene). Names were converted to human gene symbols, whatever the organism studied; row order is not kept.

Column: Table2.pdf-0-GENE
Genes (5): ITGAM, S100A8, S100A9, TLR8, S100A12
